Paper: PMC8330054
Source: Rummagene, which extracts columns of genes from supplementary tables. Genes are given as human symbols even where the study used another organism, and not in the table's order.

Column: 12989_2021_416_MOESM1_ESM.docx-1-Table_S2_Primer_list_of_real-time_quantitative_PCR
Caption: h. With the increasing doses of WSPM, the proportion of G2/M cells rised, while G**1**  Additional file 1:
Genes (19): ATM, CCNA2, CCNB1, CCND1, CCNE1, CDC25A, CDK2, CDK4, CDKN1A, CDKN2A, CHEK2, E2F1, IRAK4, MDM2, RB1, RPL13, S100A4, TLR4, TP53

Column: 12989_2021_416_MOESM1_ESM.docx-2-Table_S3_The_differentially_expressed_proteins_were_verified_in_WSPM10_exposed_group_by_MRM_method_1
Caption: h. With the increasing doses of WSPM, the proportion of G2/M cells rised, while G**1**  Additional file 1:
Genes (28): CLEC3B, CNN3, COPS6, CSTF2, EIF3I, FBL, GET3, HBA1, KRT10, MIF, MRPS7, MT2A, NSDHL, PSMF1, RPL14, RPL18A, RPL19, RPL22L1, RPL27, RPL27A, RPL36, RPL38, RPL6, RPL8, RPS13, RPS2, RPS25, SCD

Column: 12989_2021_416_MOESM1_ESM.docx-3-Table_S4_The_differentially_expressed_proteins_were_verified_in_WSPM2_5_exposed_group_by_MRM_method_1
Caption: h. With the increasing doses of WSPM, the proportion of G2/M cells rised, while G**1**  Additional file 1:
Genes (31): ABHD10, ACBD3, ARL6IP4, COPS6, CSTF2, CYP1B1, ECPAS, ERP44, H4C1, HBA1, KRT81, MT2A, PSMB6, PXN, RDX, RPL13, RPL14, RPL18, RPL18A, RPL27, RPL38, RPL6, RPL7A, RPS18, S100A11, SDHB, SLC7A5, SNRPD1, TGM2, TIMM13, TIPRL

Column: 12989_2021_416_MOESM1_ESM.docx-4-Table_S5_The_differentially_expressed_proteins_were_verified_by_Western_blot_1
Caption: h. With the increasing doses of WSPM, the proportion of G2/M cells rised, while G**1**  Additional file 1:
Genes (6): CDC27, EIF6, PTK2, RPL24, RPL34, RPRD1A

Column: 12989_2021_416_MOESM1_ESM.docx-21-Table_S22_Expression_of_Several_Cell_cycle_regulators_in_A549_Cells_Exposed_to_the_WSPM_NaF_CeCl3_or_LaCl3
Caption: h. With the increasing doses of WSPM, the proportion of G2/M cells rised, while G**1**  Additional file 1:
Genes (6): ATM, CDK2, CDK4, E2F1, MDM2, TP53
